Paper: PMC3415392
Source: Rummagene, which extracts columns of genes from supplementary tables. Genes are given as human symbols even where the study used another organism, and not in the table's order.

Column: pone.0042334.s003.pdf-0-Unnamed_0
Caption: mutations occurring in more than 10% of cases revealed statistically significant associations (Figure 1, **Table S3**)  Double-sided Fisher's exact test analysis of cooperation between most frequent mutations in normal karyotype AML samples.(PDF)  Click here for additional data file
Genes (5): TET2, RUNX1, FLT3, NPM1, DNMT3A

Column: pone.0042334.pdf-0-Unnamed_0
Genes (16): CBL, RUNX1, DNMT3A, KRAS, MPL, NRAS, FLT3, TP53, SF3B1, IDH2, NPM1, ASXL1, IDH1, JAK2, TET2, WT1
